Paper: PMC12399748
Source: Rummagene, which extracts columns of genes from supplementary tables. Genes are given as human symbols even where the study used another organism, and not in the table's order.

Column: 41598_2025_16785_MOESM4_ESM.pdf-0-receptor
Genes (7): CCR1, EGFR, FLT1, FLT4, KDR, PDGFRB, TGFBR2

Column: 41598_2025_16785_MOESM4_ESM.pdf-6-CDH5
Genes (6): CDH11, CDH5, SDC1, SDC2, SDC3, SDC4

Column: 41598_2025_16785_MOESM4_ESM.pdf-11-MERTK
Genes (6): AXL, CD44, HAVCR2, MERTK, PTPRC, TNFRSF14
